Paper: PMC11873610
Source: Rummagene, which extracts columns of genes from supplementary tables. Genes are given as human symbols even where the study used another organism, and not in the table's order.

Column: mmc1.pdf-2-CAMK1B
Genes (19): CDK3, CAMK1D, CDK8, CAMKK1, CAMK4, CDK2, CDK5, CDK11A, CAMK2D, CDK7, CDK4, CASK, CDK13, CAMK1G, CAMKK2, CDK11B, CAMK2B, CAMK2A, CAMK2G

Column: mmc1.pdf-2-PNCK
Genes (20): CDK8, CDK5, CDK11B, CAMKK1, CAMK2B, CDK13, CDK19, CDK2, CDK3, CASK, CAMK2G, CDK11A, CDK7, CAMK2D, CAMK2A, CAMK1G, CAMKK2, CDK4, CAMK4, CAMK1D

Column: mmc1.pdf-3-CDKL1
Genes (30): CSK, CSNK1A1, DCLK3, CSNK1E, CSNK1A1L, CLK1, DAPK1, CLK3, DDR1, CIT, CSNK1G1, CSF1R, CLK2, CSNK1D, CSNK2A1, CDKL3, DCLK2, CDKL5, DCLK1, CHEK1, CHEK2, DAPK2, CDKL2, DDR2, MATK, CLK4, DAPK3, CSNK1G2, CSNK1G3, CSNK2A2

Column: mmc1.pdf-3-CDKL1_1
Genes (31): CLK3, CSNK1A1L, CSNK2A1, DCLK2, CSNK1G3, DCLK1, DDR2, MATK, CSNK1G2, CSNK1G1, CSF1R, CSNK1A1, CLK4, DAPK1, MAP3K12, CDKL2, DDR1, CIT, CDKL5, CLK1, DCLK3, CDKL3, CSNK1E, CSK, CHEK2, CSNK1D, CHEK1, DAPK2, CLK2, DAPK3, CSNK2A2

Column: mmc1.pdf-4-EGFR_G719C
Genes (30): EPHA8, FER, EPHA4, FGFR3, ERBB3, EPHB2, MAPK3, EPHA3, EIF2AK1, MAPK15, ERBB2, EPHA5, FES, EPHB3, EPHA6, FGR, EPHA7, EPHA2, FGFR2, ERBB4, EPHB6, EPHB1, MAPK7, FGFR4, ERN1, PTK2, FGFR1, EPHA1, EPHB4, MAPK1

Column: mmc1.pdf-4-EGFR
Genes (33): FER, EPHB2, MAPK6, FES, ERN1, MAPK7, EPHA5, EPHA2, EPHA4, EPHB6, EPHB4, EPHA7, FGFR3, EPHB3, ERBB3, EPHA8, MAPK3, PTK2, EPHA1, FGFR4, EIF2AK1, FGFR1, EPHB1, EGFR, FGR, EPHA6, FGFR2, ERBB4, MAPK15, MAPK1, ERBB2, EPHA3, MAPK4

Column: mmc1.pdf-5-HIPK1; mmc1.pdf-5-HIPK1_1
Genes (16): IRAK4, HUNK, HIPK2, ITK, CHUK, INSRR, IKBKB, INSR, HIPK4, HIPK3, IGF1R, CILK1, IKBKE, MAP4K1, IRAK3, IRAK1

Column: mmc1.pdf-6-FLT3
Genes (11): FLT4, FYN, FLT3, GRK2, GRK4, GAK, GRK1, GRK7, FRK, GRK3, EIF2AK4

Column: mmc1.pdf-7-LATS1; mmc1.pdf-7-LATS1_1
Genes (20): MAP3K15, LTK, MAP4K2, MAP3K2, MAP4K4, LYN, STK10, LATS2, MAP3K4, LCK, MAP3K3, MAP3K13, STK11, LIMK1, MAP4K3, MAK, LIMK2, MAP4K5, MAP3K1, LRRK2

Column: mmc1.pdf-8-MEK1
Genes (13): MAP2K6, MELK, MAP3K9, MAP2K7, MAP2K4, MKNK1, MAP2K3, MAP2K2, MKNK2, MERTK, MAP2K5, MET, MINK1

Column: mmc1.pdf-8-MAP2K1
Genes (14): MAP2K4, MKNK1, MAP2K2, MKNK2, MET, MERTK, MINK1, MAP2K7, MAP2K5, MAP2K3, MYLK3, MAP2K6, MELK, MAP3K9

Column: mmc1.pdf-10-NEK5
Genes (25): CDK16, CDK14, CDK15, PAK4, PIK3C2B, PAK2, NEK7, NEK9, PIK3C2G, NLK, PAK3, PAK6, PHKG2, PHKG1, PDGFRA, CDK18, PIK3CA, CDK17, PDGFRB, PDPK1, OSR1, PAK1, PAK5, NIM1K, NEK6

Column: mmc1.pdf-10-NEK5_1
Genes (29): MAPK13, MAPK12, PAK1, PDGFRB, MAPK11, PAK6, PAK3, PIK3C2B, PIK3C2G, CDK15, MAPK14, NEK6, PDPK1, PHKG2, NLK, NEK7, MAP3K14, PHKG1, CDK17, PIK3CA, PAK4, CDK16, PDGFRA, PAK2, CDK18, PAK5, NEK9, CDK14, OXSR1

Column: mmc1.pdf-12-PIP5K1A
Genes (26): PRKCH, PRKCI, PIP4K2B, PLK3, PLK4, PRKCQ, PRKG2, PKN2, EIF2AK2, PIP4K2C, PRKCD, SIK3, PRKD1, PTK2B, PRKX, PIP5K1C, PKMYT1, PRKD3, PKN1, RET, PRKCE, PRKD2, RAF1, PRKG1, PLK1, PLK2

Column: mmc1.pdf-12-PIP5K1A_1
Genes (28): PKN2, PKMYT1, PIP4K2C, EIF2AK2, PLK4, PRKACB, PKN1, PIP4K2B, PRKCD, PLK1, PTK2B, PRKG1, PRKCI, PRKX, PRKG2, PRKACA, PRKD1, PRKCH, PLK3, PRKCE, PLK2, PRKD2, PIP5K1C, RAF1, PRKCQ, PRKD3, PRP4K, RET

Column: mmc1.pdf-13-RIPK2_1
Genes (12): RPS6KB1, ROCK2, RPS6KA3, ROCK1, RPS6KA6, RIPK4, RPS6KA1, RPS6KA4, DSTYK, RPS6KA2, ROS1, RPS6KA5
